Paper: PMC13232726
Source: Rummagene, which extracts columns of genes from supplementary tables. Genes are given as human symbols even where the study used another organism, and not in the table's order.

Column: jciinsight-11-192936-s263.xlsx-S2A-Unnamed_1
Genes (1631): MTR, CAV2, RCOR1, ST3GAL1, ASH1L, ZNF770, SENP6, CCNA2, AASDH, ZIC2, TBC1D10B, CAMSAP2, TMEM237, SKA3, LNPEP, RTN3, LRRC1, C1S, SERINC3, DLG1, FAM222B, BAZ1A, TSC22D2, TBC1D20, MEF2A, TRIP11, RNF19B, OSBPL6, CTNND1, DIAPH2, EDIL3, BICD1, PTPN12, RPS10, ITGA3, EFNB2, HSPH1, TRAM2, DARS2, MAGED2, GNAI2, SPEN, ATAD2, TDRD7, SUMO1, HNRNPUL1, PVR, ZMPSTE24, DCAF16, BAZ2B, PPP4C, GORASP1, FNBP1, MEST, MOB3A, C2CD3, TEK, NBEA, PDCD4, FHL2, FRYL, SLC39A6, BPNT2, CNPY2, CYP26B1, GNPTAB, TMED7, NPLOC4, UBR5, LTBP2, EMC4, SLC4A2, ATP6V0A2, MGAT5, PHF23, OTUD7B, RELT, NECAP2, JRKL, TSG101, SNX19, TXNDC16, GBP2, MAST2, ARHGEF40, AIFM2, RTL10, CNOT1, CREG2, CSNK1D, MORF4L2, ARMCX4, CRIM1, BRD2, PDIK1L, SEL1L, DTNB, CLDN12, KANK2, TAOK2, KPNA1, NF2, GSK3B, ARHGAP11A, MSI2, NFE2L2, TENM3, PEG10, FTH1, DYSF, NDEL1, SLC23A2, CRYBG1, SEMA3C, RP2, TMEM59, STYXL1, ACVR2A, RING1, CAMTA1, TTC3, RBFOX2, TFG, KBTBD2, PCDHB11, TUFT1, JADE3, AKAP13, COL3A1, SMAP2, ITGB5, INIP, SGPL1, MET, QRICH1, PITHD1, DVL3, MICALL1, YIPF1, CIC, SFT2D2, PRRC2A, CENPF, SPRTN, MYL6, ARAF, SAMD4B, USP9X, PI4KB, YWHAQ, VPS4B, SREBF1, EIF2AK3, SF3A3, KLF5, GOLGA4, SMCHD1, OAZ2, SPATA2, SYNCRIP, SMCR8, CSNK1A1, ATP2B1, MAML2, MTCL2, MTFR1L, DUSP10, FZD1, CLCN3, SETX, DLD, GOLPH3, FBXL20, ZNF189, EXOC5, PARM1, WWC3, THUMPD3, CEP162, GALNT11, MMP2, FDFT1, ADD3, DIDO1, COL5A2, FGFR1, ATPSCKMT, MYO10, ARHGAP21, RABL6, ZNF507, DCAF1, ATL1, ANTXR1, NAA30, TMCO1, PLD3, FRMD6, BTAF1, BCAR3, PPP1CA, ZNF41, RAB7B, IFT81, TRPM7, RECQL, PARP10, TMTC3, LMTK2, PDP1, TUSC2, SNX13, TULP4, TTLL4, FOXP4, TIAL1, SNX33, ZNF605, TRAK2, ORC1, INSR, SURF4, ZBTB40, TSPAN3, LATS1, PDGFC, CDC27, PAM, AFTPH, URB2, CFAP58, DCLK1, CLSTN1, VPS26A, PRDM4, MED14, DYRK2, GPRASP2, MTMR6, SNX25, WARS1, CDK4, RNF103, CCNG1, SEC23B, GALNT5, SLC2A1, PHF10, DYRK1A, CHMP1B, COMMD6, TOB1, GLT8D2, SLC20A1, FURIN, HYOU1, SLC35B4, NIPAL3, SLC35E4, ENOX2, USP47, TMEM200A, RGS12, TLCD4, ZZEF1, STX5, DCAF6, RNF34, SBF2, TMEM51, CYRIB, DENND5B, MAPKAPK2, RAPH1, AFF4, NFE2L1, CLPTM1L, NR3C1, RC3H2, SLC35B3, PIK3C2A, ZNF639, MBNL1, CCP110, CSDE1, FYN, ZC3H7B, RBBP5, ATG101, OSBPL1A, ADAMTS3, INPPL1, NFKB1, MALT1, GLCE, EIF4ENIF1, SLC38A10, SERTAD2, ATP7B, OSMR, TMEM39A, ATP11B, PLAU, P2RX7, VCP, CTR9, WDR33, DENND5A, NUCB2, CDK19, PWWP2A, ADCY3, XPO6, MAP1A, SOS2, ZC2HC1A, ARID4A, FDPS, MED13L, APC, PDE6D, C14orf119, TAOK3, PLEKHO1, CEP104, PTPN11, ANKRD50, EIF4G2, YY1, STAU2, SLK, PPP6R3, RAI14, SSRP1, AHCTF1, TAF2, TNFAIP3, DPY19L4, ANO6, TRA2A, TFEB, SUCO, ATG13, TPX2, TMEM218, TIGD2, MUC1, LRBA, REV3L, FBN2, BTBD7, TASOR, PROSER2, BMP1, NKRF, PAIP2, MYO1E, EIF4G3, NSD3, SH3KBP1, DNAJC16, HDLBP, WBP11, PIEZO2, EMC3, TFCP2, TGFB2, ZFP30, SLC35F5, CEP55, BLCAP, SLC30A9, DRD1, RASSF8, PSME4, TMEM94, DMXL2, ZNF12, FAM184A, UBE2D1, TPBG, ATP6V1C1, NANS, RABGAP1, CMTM6, PIGN, RAB32, R3HCC1L, RAP1A, HDAC4, FAM168B, MAP7D1, DHX32, ANP32E, TNFRSF19, FZR1, LAMC1, PIK3CB, SLIT2, CEMIP2, OSBPL3, AP5M1, CSRP1, TNPO3, PDE5A, RNF168, UBE2D2, CASK, PDE4DIP, TIMMDC1, BLZF1, XPR1, PHLDB2, SIRAL1, ITSN2, SFRP4, LNX2, RBMS1, COPA, ANKRD13A, CEP250, STK25, COL4A2, LXN, PGBD1, MAPK14, TPT1, LRP10, RALBP1, AKT2, ERBB2, RAF1, AHR, MBD1, TMEM192, RREB1, EP300, RMND5A, YTHDC1, CDC42SE1, ITPR2, DAB2, TRAM1, PER2, STAT1, STAT6, MOK, MAN1A1, PNMA2, SLFN11, USP39, GRB10, PEA15, WWC2, HP1BP3, UBA1, NPR2, TGFBR3, TTI1, DNAJB9, EXOC3, P3H2, MAT2B, CNOT8, SEC61A1, ADAM10, PAFAH1B1, ALCAM, FMR1, SLC39A11, NKIRAS2, UBE4B, CDC42BPA, RBSN, MSL1, TNFAIP1, ZSWIM1, TMEM14B, CALM3, ZER1, MTMR3, DCAF13, ENTPD4, ITGA1, TOP2B, KDM2A, CTNS, NDFIP2, PCDHB9, ZDHHC21, SH3RF2, ROR1, KPNB1, ATG5, HDIP1, PHF8, VMA21, MACO1, TMEM123, CLIP1, ADD1, MIB1, PPP2R2A, PTPN14, KLHL9, TNRC6B, DDX59, SETBP1, CLN8, GMPPA, ARHGAP35, GFPT2, NEK11, TGFB1, EPHX1, NRBP1, SNX17, GRB2, GNL3L, HK2, HIPK2, PANX1, FNDC3B, INTS13, QKI, NSDHL, LARP4B, SIRT1, IDH1, DYM, SLC9A1, RNF10, BRD1, ENTPD6, NRSN2, DLG5, SH3RF1, GIGYF1, HMCN1, ARHGEF6, SRF, DGCR2, CDK17, ATP6V0A1, UAP1, AHNAK2, ABCA1, HUNK, DIAPH1, CUL3, SCAF11, DOCK9, HS2ST1, ATG9A, SLC37A4, PSEN1, DCAF11, AMIGO2, WDTC1, PLCD4, COL5A1, BRMS1, SEMA3D, TARS3, KIF14, JARID2, CCDC25, ACVR1, PHB1, CDH6, MYO1B, CD276, SMARCD1, RIPK2, NECTIN2, ERG28, TACC1, RHBDF2, ZBTB4, PIK3R1, MED13, KLHL20, BBX, SIPA1L3, FBXW11, HNRNPLL, GOLM1, KLHL24, HDGF, SIPA1, GLB1L, PALS1, TAF7, LMO7, HNRNPAB, TNRC6C, FAM20B, SKIC3, PPP2CB, ADCY9, ZNF202, RBBP7, HACD3, FZD2, HIF1A, CFDP1, TOMM40, SMURF2, PELO, SLC16A4, WTAP, DDR2, MMRN1, PKIG, SEC23A, ETS1, TBL1XR1, CEP350, AHCYL1, TMLHE, PTPRF, PLEKHA3, ATP2B4, MCM3AP, PACSIN2, PHLPP2, CLUL1, URGCP, USP16, CDK12, BTBD1, NCOA1, EXT1, PNPLA8, SCAPER, HDAC5, IPMK, MTCL1, ECT2, TMED5, PDS5A, PPP2R5D, OAZ1, CLASP1, ARHGEF11, ZNF664, PARP9, TAF5L, MYCBP2, RELCH, NUCKS1, ARHGAP5, RNF111, SAE1, CHD1, LOXL1, IQGAP3, SH3D19, SETDB2, PSEN2, TRAF3IP2, XPO7, WDFY3, MLLT6, HYCC1, LAMB2, ORC2, DHCR24, GFM2, DNAJC13, CLOCK, MPHOSPH8, RAB7A, PNPLA4, TOX4, SAMD4A, ADAM9, DCN, SMAD5, SLC16A7, SMC2, APAF1, MATN2, KMT2C, ARHGAP29, GALNT10, LAPTM4B, MINK1, CCDC88A, RB1CC1, EXTL3, NRP2, MADD, CRYBG3, PLEKHM2, ABT1, ADGRL2, ATP10D, TLN1, ARAP2, MRPL24, VAPA, SEC63, SLC16A1, PIEZO1, SOCS4, PARG, MRPL3, FADS2, PBX1, HNRNPC, GNAQ, CTNNB1, RALGAPB, TMEM248, PPP2R5A, ALPK1, SMAD1, CHD3, RAB23, ZNF484, KLHL15, LBR, ZNF827, ARID3A, GPX8, DNAJC10, ZBED4, SCAF4, DYNLL2, YME1L1, PUM2, CDC42BPB, PRIMPOL, ZSWIM4, HUWE1, PHF20L1, SPDL1, SMAD3, AGL, ILRUN, ADAR, RAPGEF2, BUD31, PDCD10, CRKL, ELK4, CPEB4, CASKIN2, POMGNT1, SECISBP2L, LAMB1, KDM6A, KLHL7, CERS6, MANF, MARF1, FBXL19, ELOVL6, COL10A1, GNG12, RBM27, COL8A1, SLC66A3, FUT8, NSD1, TTLL5, HIPK3, COL16A1, DGKH, TBC1D4, C2orf42, SIPA1L1, TPST1, PREB, WIPI2, THSD4, TJP1, KIF1B, SYAP1, ATG2B, TRIQK, VCPIP1, TOM1L2, TTC1, DESI2, S100A16, ATF6, PRKD3, LUZP1, TDP2, ITPR1, C2CD2, PLXNB2, YTHDF3, PKD2, SPG21, DPYSL2, RANBP9, RAD54L2, RPS14, KIF26B, DMXL1, ACADVL, DARS1, RBM23, FADD, HOOK3, ARHGEF7, F2R, EGFR, CLCN4, STAM, VPS13D, EXT2, STAG2, STIM1, GABPA, ZBTB20, MEPCE, MFN2, NFATC3, OSBPL11, KDM5C, GIPC1, NLRP1, CDC6, APOL6, TIMP1, NDUFA12, ARCN1, BCR, YBX3, ZFYVE26, CDK6, ANTXR2, PPP1CC, MTMR4, ZC3H14, PTPN1, STAT3, DPY19L3, SEZ6L2, ZSCAN29, POGZ, TPRG1, ZNF710, KLHDC2, TRIM37, MIMS1, IRF2BP1, DENND4A, PIK3R4, MX2, ADAMTSL3, EIF2B1, CLEC16A, PPP6R2, NAV1, GPR161, USP53, ITM2C, PYGO1, GPRC5C, TNIP1, ENC1, SLFN5, VANGL1, STC2, TMEM168, SLC6A6, RFWD3, ARK2N, ASAP1, INO80, PJA2, OSBPL8, CCDC80, AMPD2, SNRPD2, PCDHGA4, SORL1, RASA1, UPRT, CEP170, PPARD, AFDN, ZNF426, PDXK, BBS9, GNPDA1, TCF20, ERBIN, DCLRE1A, TRIO, UGCG, CAVIN3, GLS, SLMAP, ANLN, PCM1, INTS3, PTK7, STN1, ECE1, EIF5B, ENTPD7, BRPF1, ASAH1, CHCHD7, PANK4, MOGS, RAP1GDS1, SIRPA, NFYA, UBR2, SEC14L1, CPNE2, HNRNPF, SQLE, MPRIP, PLEKHM3, NAA15, PUM1, TOR1AIP2, PPTC7, GLT8D1, OTUD4, NF1, OGA, PDZD8, GSDME, YAP1, ERLEC1, TMEM184C, PER3, SIN3A, COLEC12, ANKRD28, TENT4A, SERPINB7, STX4, PSMD2, HECTD1, CMKLR2, SPAG9, HEXIM1, IL4R, NEU1, CLDND1, RNF216, DYRK3, DICER1, GPSM2, FBH1, IRF2BP2, TCF7, METTL6, NBEAL1, RANBP1, PDXDC1, FBN1, SRP14, ZNF462, PAG1, SLC38A1, VPS8, KRAS, JAK2, TMEM45A, ITGB8, ASCC3, WRNIP1, LYZ, PCDH7, CERS2, ZCCHC17, TMPO, DCBLD2, CD2AP, CTNNBL1, NLRC5, EFR3A, SHOC2, RIPOR1, COL4A1, HNRNPU, MIOS, PARD3, CTTNBP2NL, NRP1, ITGA6, PROSER1, WWP1, RAD23B, ZNF148, SMARCA5, FAM199X, MAP4K4, PTGR3, GJC1, LAMA4, HBS1L, FARP2, FASTKD5, HMOX2, DSEL, ZNF609, SRPX2, SAP30, REST, CLDN11, DOCK11, ATP8B1, COPB1, DNM2, NRDC, PPFIBP1, SFXN3, KIAA0232, SGMS2, USP33, RBBP8, KIAA0319, QTRT2, NCOR1, PLCB4, UTP3, YTHDF2, SRGAP2, GPBP1, CREB3L2, NIPBL, ESCO1, COX15, MAP1B, PDIA5, SPART, OXSR1, ARMCX3, ZMYM4, PPP4R3B, CLSTN3, RBM17, KMT2E, ANPEP, ODC1, ANKRD40, PPP1R13B, AGPAT1, CNN3, DSE, DGLUCY, PHF20, TP53BP2, PIP5K1C, BDKRB2, WWP2, PEAK1, WNK1, ELFN2, NDST1, PPP4R3A, RNGTT, STAT5B, NXT1, MACROH2A1, CACNA1C, WLS, AP1B1, MAPK9, ARMC1, SDC3, ANK2, RAB5C, MAP4K5, CYP1B1, GOLGA3, PTTG1IP, THSD1, TECR, RNF146, RHOBTB3, RAI1, MLF2, STRBP, KTN1, ERI1, ALDH3A2, CNTROB, LONRF2, AKAP10, SEC24D, ADAM12, PSMC2, PTPRS, TMEM43, ARHGAP20, ZBTB41, MAPRE1, TRIP12, ATOSA, H6PD, FAT1, ZNF106, STXBP5, TMOD3, TAF4B, LRP1, SMG1, AKAP11, DRAM2, PAPOLA, UBXN2A, TWNK, MTIF2, BMPR2, ROCK2, FAR2, KDM3B, UGP2, MAP4K3, ETF1, DOLK, MLEC, AVL9, ANKRD13C, PDRG1, EBNA1BP2, KNL1, MON2, KCNMA1, CDIPT, NQO2, HAS3, GNAI3, TEAD1, RNF145, APP, SKI, VCAN, ACP6, ATG4A, CAB39, DBR1, PLEKHA2, WDR47, MAP3K3, SLC44A1, CD63, TUSC3, JAK1, ZNF37A, CARMIL1, LIMA1, CHD8, ZNF70, GNA11, TRIM44, RHOC, SEC24C, EIF3B, NAV2, PLEKHM1, RBBP6, ZFX, RND3, AHNAK, PKN2, MKI67, HERPUD1, USP19, INHBA, LRCH1, MYO9A, PTGFRN, VAV2, MAPKBP1, KIDINS220, GNB1, USP7, ACAD11, AEBP2, ZDHHC9, NRG1, ABHD17B, RAB10, IL6ST, GALNT1, METTL9, CDK14, EPN2, NMT2, ATP7A, CDC42SE2, GFRA1, SSR1, STK24, GTF3C4, BAMBI, MAN2A1, TNIK, NIN, TBC1D8B, PAPPA2, COL6A3, MTFR1, SFMBT1, EXD2, SCAF8, NOTCH2, FAM13A, TMEM63B, USP38, KPNA4, IFTAP, POLR3C, IPO8, BCKDK, CRACR2A, SASH1, RASAL2, RNF4, SUPT5H, RAB14, RUSC2, EXOC7, MAP2K1, HIVEP2, XPO1, ADAM17, ELP1, UNC13B, ROCK1, TYK2, ELF1, NCOA3, ERRFI1, TTLL7, TTC33, PTPRM, KIF5B, TXNRD1, ZNF615, MTA2, DOCK10, TBC1D5, M6PR, LARP1, TRAPPC8, LAMA3, PTPRA, ARID1A, SCAF1, UNC5B, MORC2, LRRC8C, LIMD1, TANC1, CADPS2, FLNC, PHF21A, CLINT1, ANKIB1, COL1A1, WAPL, MTCH1, EML4, EMC8, YES1, NUDC, TCF4, ENAH, MTDH, ITGA7, SBNO1, FBXO7, PPP2CA, CDKL5, PPP3CA, MN1, WAC, BCL9L, CDH18, SCARA3, FAM20C, CRTAP, MFAP3, EVI5, MAFG, ABI1, TRA2B, ETV5, PGM2L1, UBE2G1, ZHX1, CALM2, CBY1, MMP14, HPS4, KIF21A, RIF1, SLC25A44, ZDHHC5, HIVEP1, RPS6KA6, HNRNPD, ZDHHC16, SPCS3, ANKRD12, FLAD1, MAN2A2, TASOR2, SAMD9L, TRIP6, SLC41A2, ACTA2, MED23, CTDSP2, DAXX, ZBTB38, METTL13, VPS53, AMMECR1L, COL4A5, CTTN, PHLPP1, PHTF2, ADAMTS14, USP8, ZNF217, CCND1, EPHA3, BDP1, FAM91A1, NFRKB, SGTB, TAB2, ATP8B2, CSNK2A3, STRN3, NCKAP1, KMT2D, RPS6KA3, CLEC2B, CAND1, RALGPS2, TTLL1, DOK4, KATNA1, COA3, FOXJ2, NTN4, STK17A, CAMK1D, CABIN1, DISP1, GAB1, HBEGF, NCR3LG1, ABL1, ERP44, CTSL, NARS2, NCOA6, PKP4, AP2M1, TGIF1, NUMBL, ZNF518A, PCDH9, PRMT9, PTGER4, ZNF761, RAB29, G6PC3, CEMIP, CNST, HELZ, RAB21, ZNF287, PDK3, WWTR1, GASK1B, PIP4K2A, FN3KRP, B3GNT2, TMEM9B, ATN1, UBQLN2, CUL1, COL1A2, XG, GNE, DAG1, ZDHHC13, CLIP4, HARBI1, AGTPBP1, DDX6, TSPAN31, TM9SF3, MMS22L, CLTC, TMEM115, SNRNP70, MCMBP, DENND4B, PRADC1, RC3H1, USP3, CEP70, STAG1, RAB1A, WBP4, TUT4, TEF, KAT6A, ARID4B, PTPRK, FZD7, NEDD4L, EHBP1, AHDC1, ARFIP2, WDR44, KCTD13, HELZ2, DROSHA, ZFHX4, EIF4EBP2, SH3BP4, MLLT11, CDC42EP3, ATP1B1, UBE2E1, LIFR, RPS6KA5, SLC30A1, TOB2, SPIN1, CREBBP, NLGN1, PALLD, AKAP12, PCGF5, NUMA1, WASHC5, NIBAN2, AKT3, ARF6, FBXO30, SLC30A5, TAOK1, LRP6, ZNF420, APLP2, TENT5A, USPL1, TRPC1, MAML1, PARD3B, STX6, PRSS23, CHPF2, RER1, CHML, NFAT5, PDGFRB, USO1, ARHGEF12, PCDHB16, CIAPIN1, EIF2S3, MAGED1, ADAMTS1, JMJD1C, INPP5A, PRRC2B, PPP3CC, VPS26C, EIF4G1, PLCE1, FBXO42, NUP58, MBTPS1, PIP5K1A, ATP2C1, SLC31A1, MFSD12, KMT5B, GPR176, ARHGAP32, LATS2, SSX2IP, CDON, ZNF776, KCMF1, ROBO1, WBP1L, SLC6A8, RAB5A, SNX9, ADGRG7, EMILIN1, FBXO11, ITCH, XYLT1, CNTNAP1, PSMD1, LRRC17, SDC2, ATF7, ITGAV, RAMAC, SCYL2, MANSC1, SRRM2, AGFG1, DOCK5, YIPF6, ZMYND11, CENPI, PRAG1, CYLD, KIAA0319L, DDX17, PSME3, MFSD6, PCDHGB7, POLR2A, NDFIP1, UBE2H, NUP62, MTF1, AGO2, MPZL1, FOXN2, ASB9, ZRANB1, TCF12, BRD4, PABPC4, CDCA7L, SERPINI1, PRKAR1A, TMEM165, YWHAH, MTURN, SUSD6, ZHX3, YEATS4, SLC5A3, PPP1CB, RFC2, MEGF8, ATP13A3, FERMT2, AJUBA, CHMP4B, MARK2, ATP11C, CREB1, DIPK2A, ITM2B, CLIP2, LAPTM4A, COPS3, ATP2A2, NEK7, SET, MPHOSPH9, SLC35D1, H2AZ2, LMBRD2, GCNT1, HSPA4, CERT1, GRIA3, DTNA, TIMM17A, TANC2, PTPN13, BPTF, PCDHB14, SLC39A10, PRKCE, VTN, ETFDH, MOSPD1, SLC7A1, TBC1D22A, LANCL2, PLAT, UBTF, TIMM10, ZWINT, KDM4A, ATP6V1D, SMARCD3, AGO1, NRIP1, CTCF, ARL2BP, HCFC1, GPAT4, ZYG11B, CERS4, EOGT, TRIM26, PKIA, STXBP6, ZNF800, USP32, CSGALNACT2, OPTN, MAPKAP1, MMP16, ACSL1, PIK3CA, USP1, VHL, PPP2R3A, LRRC32, MFSD11, PRKRA, TES, SOBP, KDM5A, UBE3A, BLTP1
